Paper: PMC11640617
Source: Rummagene, which extracts columns of genes from supplementary tables. Genes are given as human symbols even where the study used another organism, and not in the table's order.

Column: cells-13-02004.nxml-Table_1-Protein_Name
Genes (24): ACLY ACTN1 ANXA2 BMS1 C6orf58 CALM3 CAP1 CLIC1 CSRP1 CYCS EEF1A1 EEF1B2 EPPK1 GANAB GSTP1 MYG1 MYH9 OLA1 PABPC1 PAFAH1B1 RACK1 TPD52 VCL XRCC5

Column: cells-13-02004.nxml-Table_3-Protein_Name
Genes (15): ACTB ARPC3 BMS1 CDK5 CSN3 EHD2 HARS1 MGST1 MTAP NQO1 PTMA PZP SRRM2 VASP XRCC5

Column: cells-13-02004.nxml-Table_6-Molecular_Function
Genes (14): ACTN1 ANXA2 CALM3 CAP1 CLIC1 CSRP1 EPPK1 GANAB MYH9 OLA1 PABPC1 PAFAH1B1 RACK1 VCL

Column: cells-13-02004.nxml-Table_6-Cellular_Component
Genes (7): ACTN1 ANXA2 CLIC1 MYH9 OLA1 RACK1 VCL

Column: cells-13-02004.nxml-Table_6-Unnamed_3
Genes (6): ANXA2 CLIC1 MYH9 OLA1 RACK1 VCL

Column: cells-13-02004.nxml-Table_6-Unnamed_4
Genes (7): ACTN1 ANXA2 CALM3 CAP1 CSRP1 MYH9 VCL

Column: cells-13-02004.nxml-Table_6-Unnamed_5
Genes (6): ACTN1 CAP1 CSRP1 MYH9 PABPC1 VCL

Column: cells-13-02004.nxml-Table_6-Unnamed_6
Genes (9): ACTN1 ANXA2 CALM3 CAP1 CSRP1 EPPK1 MYH9 PABPC1 VCL
